Paper: PMC8822763
Gene lists read by software from the paper's tables and supplementary files (Rummagene). Names were converted to human gene symbols, whatever the organism studied; row order is not kept.

Column: 13293_2022_415_MOESM3_ESM.xlsx-FL_FR_DEG-Gene_name
Caption: sexing was carried out by a standard genotyping PCR protocol focused on the chicken CHD**1**  Additional file 3: Table S3. The detailed DEGs and H3K27ac peaks from RNA-Seq & ChIP-Seq sequencing
Genes (17): ADAMTS17, ANTXR1, C7, CACNA1D, CALB1, CPNE8, CRACD, IRAG1, LAPTM4B, NPY2R, P2RY8, RICTOR, SLITRK3, SYNPO2, TRPC4, UTS2B, ZNF831

Column: 13293_2022_415_MOESM3_ESM.xlsx-ML_MR_DEG-Gene_name
Caption: sexing was carried out by a standard genotyping PCR protocol focused on the chicken CHD**1**  Additional file 3: Table S3. The detailed DEGs and H3K27ac peaks from RNA-Seq & ChIP-Seq sequencing
Genes (12): C7, CCN4, CPNE8, CRACD, CRISPLD2, ELN, IRAG1, NKX6-1, NXPH2, P2RY8, PHF24, UTS2B

Column: 13293_2022_415_MOESM1_ESM.docx-0-Gene_name
Caption: Additional file 1: Table S1. List of primers used for real-time RT-qPCR assay
Genes (10): ACAT2, CHD1, GAPDH, LINGO3, PCK1, PITX2, RRAD, SCNN1G, TFCP2L1, ZAR1
